Paper: PMC8727917
Source: Rummagene, which extracts columns of genes from supplementary tables. Genes are given as human symbols even where the study used another organism, and not in the table's order.

Column: mmc1.xlsx-Table_S1-Supporting_Information_Table_S1_Proteins_altered_over_30_significantly_FDR_0_3_by_bioengineered_miR-124-3p_in_A549_cells_compared_with_control_LSA_treatment
Caption: Multimedia component 1
Genes (282): ABR ACAT2 ACBD5 ACO1 ACOT7 ADAM17 ADPRS ADSS2 ALDH9A1 ALG3 AP1S1 AP3M1 ARFIP1 ARL8A ARMC1 ARMC8 ARMCX3 ASMTL ATL3 AURKB AXL B4GALT1 BLVRB BOLA2 C19orf33 CA12 CANT1 CAPNS1 CAPZA1 CASP8 CAV1 CAVIN1 CAVIN3 CDC42EP4 CDCP1 CDKAL1 CEP131 CERS2 CHMP3 CNP COLGALT1 COMT COPG2 CRK CSNK2B CTNNB1 CTNND1 CTSC CYB5R3 CYFIP1 CZIB DCBLD2 DDX28 DGLUCY DIAPH1 DIP2B DNPH1 DTX3L DUSP3 DYNC1LI2 ECI2 EHD1 EHD2 EIPR1 ENO2 EPDR1 EPHA2 ERAL1 ERAP1 ESYT1 F11R FANCD2 FAR1 FECH FLOT2 FN3KRP FXR1 GALK1 GDI1 GIT1 GK GLS GNA11 GNL3L GPC1 GPD2 GPI GPX1 GPX4 GRAMD1A GSPT1 GSTO1 GTF2F2 HADHA HADHB HAGH HKDC1 HLA-A HLA-B HLA-F HPGD HSD17B10 HTATIP2 IBA57 IFI16 IFIT3 IFIT5 IFT27 IMPA1 INF2 IQGAP1 ITGA5 ITGAV ITGB1 ITGB4 KAT7 KDM3A KIF20A KIF22 KLC1 KRT85 L3HYPDH LAMC1 LAP3 LCLAT1 LEMD3 LEO1 LMAN2L LRRFIP1 LSM4 LYN MAGT1 MAN2A1 MAP1B MAP1S MAP4 MAVS MDC1 MDH1 MEN1 MESD METTL16 MGAT1 MMS19 MRPS12 MRPS27 MTHFD2 MTHFS MTIF2 MX1 MYD88 MYEF2 NAP1L4 NAPA NDRG1 NDRG3 NFKB2 NIBAN2 NIPSNAP1 NIT1 NMI NPC2 NRAS NUDT9 OAS2 OASL ODR4 OGA OGFR P4HA2 PAFAH1B3 PAK1 PAPSS2 PARP9 PBK PEG10 PFKM PFN2 PGAM1 PGRMC2 PHIP PIP4K2C PIR PITPNB PKP4 PLEC PLG PLOD2 PLOD3 PLXNB2 PML PNPO PNPT1 PON2 PPIF PPM1B PPT1 PRC1 PRG4 PRKAR1A PRSS23 PSMA3 PSMB8 PSMD9 PSME1 PSMG1 PTBP1 PTDSS1 PTPN11 PTPRF PTPRK PUS7 PYGB PYGL PYM1 QKI RAB32 RAB3GAP2 RAB5A RAF1 RASA1 RBM4 RBM47 RBMS1 RBMS2 RCC2 RHOG RIGI RNF213 RNF31 RPL7L1 RRAS RRM2 RTCA SAMHD1 SCARB1 SCP2 SDF2L1 SEC31A SERPINE1 SGPL1 SGTA SLC15A4 SNRPD1 SPAG7 SPART SQSTM1 SRFBP1 STAT1 STAT3 STOM STOML3 SYNE1 SYNGR2 SYPL1 TAGLN2 TBC1D15 TDRD7 TFG TFIP11 TGOLN2 TLN1 TLN2 TMEM109 TMEM214 TNFAIP2 TP53I3 TPM3 TRIP6 TRUB2 TSPAN3 TST UBE2L6 UBE2V1 UHRF1 USP15 VIM VPS26B XRN1 YARS2 YWHAE YWHAG
